Paper: PMC7400222
Source: Rummagene, which extracts columns of genes from supplementary tables. Genes are given as human symbols even where the study used another organism, and not in the table's order.

Column: biomedicines-08-00186.nxml--Target_Gene
Caption: Applied Biosystems, Foster City, CA, USA. Gene expression of the target genes shown in **Table 3**  TaqMan primers used for qPCRCOX-2GAPDHIL-1βIL-6IL-8iNOSPTGES2TLR2TLR4
Genes (6): GAPDH, IL6, PTGES2, PTGS2, TLR2, TLR4
